Gene lists read by software from the paper's tables and supplementary files (Rummagene). Names were converted to human gene symbols, whatever the organism studied; row order is not kept.

Genes (8): CCND3, ELF4, ERCC2, MUC1, NONO, POT1, PRDM1, RNF43
Column: srep12323.nxml--Gene_X_Symbol
Caption: and bottom ten pairs in the BRCAT network with respect to normalized scalar curvature (**Table 5**)  Bottom 10 genes in BRCAT ranked with respect to scalar curvatureSDHDSBDSRNF43FLI1MYCNETV1SDC4TFEBELNFEV

Genes (6): ETV1, FEV, RNF43, SBDS, SFPQ, TP53
Column: srep12323.nxml--Gene_Y_Symbol

Genes (10): ELN, ETV1, FEV, FLI1, MYCN, RNF43, SBDS, SDC4, SDHD, TFEB
Column: srep12323.nxml--Gene_Symbol

Paper: PMC4500997
